Source: Rummagene, which extracts columns of genes from supplementary tables. Genes are given as human symbols even where the study used another organism, and not in the table's order.

Genes (5): CD19, CD4, CD8A, NCAM1, PTPRC
Column: Table1.docx-2-Target

Paper: PMC11994421
